Paper: PMC9532393 (part 5 of 5)
Source: Rummagene, which extracts columns of genes from supplementary tables. Genes are given as human symbols even where the study used another organism, and not in the table's order.

Column: 41467_2022_33558_MOESM6_ESM.xlsx-Macrophage-M_tb_infection-Bivalent_to_Active
Caption: cells during differentiation and infection (Fig. 1f and Supplementary Fig. 1g and Supplementary Data **3**)  Supplementary Dataset 3
Genes (478): ABTB2, ACADL, ACKR2, ADAM19, ADAM23, ADAMTS14, ADAMTS7, ADGRB2, ADGRG2, ADORA2A, ADRA1B, ADRA1D, AK2, AK4, AKAP13, ALKAL1, ANKRD18A, ANKRD18B, ANKRD27, ANKRD33B, ANKS1B, ARAP2, ARFGEF3, ARHGAP20, ARHGAP44, ARHGAP5, ARHGEF3, ARSJ, ARVCF, ASAH2B, ASAP1, ASIC1, ATP1A3, ATP6V1C2, AZIN2, BACH2, BCL11B, BEGAIN, BEND5, BHLHE22, BMERB1, BMP6, BSN, C11orf96, C1QTNF2, C1orf56, C2orf72, CACNB3, CAMKV, CAMSAP3, CARMIL2, CBX8, CCDC183, CCM2L, CDC37, CDON, CELF6, CERS4, CFAP221, CFAP77, CFAP97, CFL1, CKAP4, CLIP4, CLMB, CLU, CMBL, CNGA1, CNN3, COBLL1, COPZ1, CORO2B, COX6B2, CPED1, CPXM1, CR1, CRHR1, CSF1, CSPG5, CTNNA2, CXADR, CXCL3, CXXC4, CYFIP2, CYP1A1, CYP46A1, CYS1, DAB2IP, DAPK2, DCHS2, DEF8, DENND11, DIRAS2, DKK1, DLL1, DMRT3, DMTN, DMWD, DNAAF11, DNAAF3, DNAAF6, DNAJC6, DOC2A, DOCK9, DUSP15, EBF2, EBF4, ECE1, EFNA3, EFNB2, EGR3, EGR4, ELMOD1, ELOVL2, ELOVL7, ENHO, ENO2, ENPP1, EPB41L1, EPB41L3, EPHA4, EPHB1, EPHB4, EPHB6, EPHX2, ETNK2, ETV4, EXTL3, FA2H, FAM120B, FAM171A1, FAM47E, FAM47E-STBD1, FASTKD2, FBP1, FBXO27, FBXO3, FCRLB, FERMT2, FGD4, FHDC1, FHOD1, FIBCD1, FIMP1, FOXN4, FRMD3, FRMD6, FRMPD4, FRS3, FST, FZD3, GABRA4, GABRB1, GALNT12, GALNT18, GAS2, GAS6, GCLC, GCOM1, GFY, GLIS3, GMDS, GNA11, GNAI2, GNG12, GOLGA7B, GPC1, GPC2, GPR158, GPR162, GRHL3, GRIN3B, GSC, GSTM3, HCN2, HDGFL3, HECW2, HES4, HIC1, HIGD1A, HINT2, HPSE2, HS3ST5, ICE1, IFFO2, IGDCC4, IGFBP2, IGFBPL1, IGSF3, IL17RD, IL18R1, INHBB, INKA2, INSM2, IRX6, ITGA3, ITGB8, ITM2C, KBTBD11, KCNC1, KCNH3, KCNIP3, KCNK15, KCTD1, KDELR1, KIF13A, KIT, KL, KLHL25, LAMP5, LARP6, LDLRAD4, LIF, LILRA1, LINC02210-CRHR1, LMF1, LMTK3, LONRF3, LRP1, LRRC23, LRRC32, LRRC49, LRRC73, LRRN1, LY6E, LYNX1, LYSMD2, MACF1, MAML3, MAP3K12, MAPK10, MAPRE3, MB21D2, MDH1B, MED12L, MEIS1, METRNL, MGLL, MLLT3, MMP11, MORF4L1, MOXD1, MPHOSPH6, MSX2, MTCL1, MTERF2, MYO10, MYO1D, MYZAP, N4BP3, NANOS3, NDRG2, NDST1, NECTIN1, NEFH, NELL2, NEO1, NEURL1, NEURL1B, NFE2, NFIB, NIM1K, NIPAL1, NKD2, NKX2-4, NLRP1, NOL4L, NOS1AP, NPAS2, NPAS3, NPR2, NR4A3, NR6A1, NRG3, NTNG2, NUAK2, NUDT10, NUP62CL, ODAD2, OLIG1, OSMR, OVOL2, P3H2, P3H3, PADI2, PALM2AKAP2, PALS2, PAM, PARD3, PARD3B, PARM1, PCSK5, PDE4A, PDLIM1, PDLIM2, PEPD, PFKFB2, PGBD5, PHF21B, PHLDA3, PID1, PIP5K1B, PKP2, PLCE1, PLEKHG3, PLEKHG5, PLXNA2, PLXNC1, PLXND1, PODXL, POLR1C, POLR2M, POU3F3, PPM1N, PPP1R14C, PPP1R2, PPT2, PRDM8, PRKCQ, PRKD1, PRR5L, PRR7, PRRT1, PRSS23, PRTFDC1, PRXL2B, PTCH1, PTGER2, PTGFRN, PTH2, PTPN13, PTPN3, PTPRN, PTPRU, PXYLP1, PYGO1, RAB11FIP4, RAB37, RAET1G, RAP1GAP, RARB, RARG, RASGRF2, RASL10A, RAVER2, RCAN2, RDH13, RETREG1, RGMA, RGS7BP, RGS9BP, RIMKLA, RIMS2, RIN3, RNF152, RNF182, ROBO3, ROR1, RTN2, RTN4RL2, SAMD11, SAMD14, SAMD4A, SAXO3, SCARF2, SCML1, SCN3B, SCN4B, SCRT2, SCUBE1, SEC14L2, SEMA4C, SEMA4F, SEPTIN8, SERINC2, SH3RF3, SHISAL2B, SLC12A9, SLC22A23, SLC39A3, SLC4A3, SLC9A5, SMARCA1, SMARCD3, SMIM32, SNX25, SNX32, SORL1, SOX13, SOX21, SOX3, SPAG8, SPATA13, SPATA18, SPINK9, SPINT1, SPMAP2L, SPOCD1, SPRY4, SPSB4, SPTB, SPTBN4, SRPX, SSPN, ST6GALNAC2, ST8SIA6, STAG3, STAMBPL1, STARD10, STAT6, STBD1, STK32A, STMN2, SUMF1, SVEP1, SVIL, SYN2, SYNE2, SYT3, TANGO2, TARBP2, TBC1D30, TBX21, TCF15, TDRKH, TESC, TGFB2, TMC5, TMEM171, TMEM220, TMEM253, TMEM263, TMEM47, TMEM74, TMEM8B, TMEM92, TMOD2, TNC, TNFRSF19, TNFSF11, TNNT1, TPBGL, TPM1, TPPP2, TRAF5, TRIM62, TRIO, TRMT9B, TRNP1, TRPC1, TRPC3, TRPM3, TSLP, TSPAN7, TTLL9, TTYH2, TUBA4A, TUBA4B, TXNRD3, UBASH3B, ULBP2, USP49, VIPR1, VSIG10L, VSTM4, WDR24, WHRN, WNK2, WNT11, WNT5A, WTIP, YOD1, ZNF219, ZNF358, ZNF395, ZNF518B, ZNF827, ZSWIM5

Column: 41467_2022_33558_MOESM6_ESM.xlsx-Macrophage-M_tb_infection-Unnamed_13
Caption: cells during differentiation and infection (Fig. 1f and Supplementary Fig. 1g and Supplementary Data **3**)  Supplementary Dataset 3
Genes (478): AATF, ABTB2, ACADL, ACKR2, ADAM19, ADAM23, ADAMTS14, ADAMTS7, ADGRB2, ADGRG2, ADORA2A, ADRA1B, ADRA1D, AK2, AK4, AKAP13, ALKAL1, ANKRD18A, ANKRD18B, ANKRD27, ANKRD33B, ANKS1B, ARAP2, ARFGEF3, ARHGAP20, ARHGAP44, ARHGAP5, ARHGEF3, ARSJ, ARVCF, ASAH2B, ASAP1, ASIC1, ATP1A3, ATP6V1C2, BACH2, BCL11B, BEGAIN, BEND5, BHLHE22, BMERB1, BMP6, BSN, C11orf96, C1QTNF2, C1orf56, C2orf72, CACNB3, CAMKV, CAMSAP3, CARMIL2, CBX8, CCDC183, CCM2L, CDC37, CDON, CELF6, CERS4, CFAP221, CFAP77, CFAP97, CFL1, CKAP4, CLIP4, CLMB, CLU, CMBL, CNGA1, CNN3, COBLL1, COPZ1, CORO2B, COX6B2, CPED1, CPXM1, CR1, CRHR1, CSF1, CSPG5, CTNNA2, CXADR, CXCL3, CXXC4, CYFIP2, CYP1A1, CYP46A1, CYS1, DAB2IP, DAPK2, DCHS2, DEF8, DENND11, DIRAS2, DKK1, DLL1, DMRT3, DMTN, DMWD, DNAAF11, DNAAF3, DNAAF6, DNAJC6, DOC2A, DOCK9, DUSP15, EBF2, EBF4, ECE1, EFNA3, EFNB2, EGR3, EGR4, ELMOD1, ELOVL2, ELOVL7, ENHO, ENO2, ENPP1, EPB41L1, EPB41L3, EPHA4, EPHB1, EPHB4, EPHB6, EPHX2, ETNK2, ETV4, EXTL3, FA2H, FAM120B, FAM171A1, FAM47E, FAM47E-STBD1, FASTKD2, FBP1, FBXO27, FBXO3, FCRLB, FERMT2, FGD4, FHDC1, FHOD1, FIBCD1, FIMP1, FOXN4, FRMD3, FRMD6, FRMPD4, FRS3, FST, FZD3, GABRA4, GABRB1, GALNT12, GALNT18, GAS2, GAS6, GCLC, GCOM1, GFY, GLIS3, GMDS, GNA11, GNAI2, GNG12, GOLGA7B, GPC1, GPC2, GPR158, GPR162, GRHL3, GRIN3B, GSC, GSTM3, HCN2, HDGFL3, HECW2, HES4, HIC1, HIGD1A, HINT2, HPSE2, HS3ST5, ICE1, IFFO2, IGDCC4, IGFBP2, IGFBPL1, IGSF3, IL17RD, IL18R1, INHBB, INKA2, INSM2, IQCJ-SCHIP1, IRX6, ITGA3, ITGB8, ITM2C, KBTBD11, KCNC1, KCNH3, KCNIP3, KCNK15, KCTD1, KDELR1, KIF13A, KIT, KL, KLHL25, LAMP5, LARP6, LDLRAD4, LIF, LILRA1, LMF1, LMTK3, LONRF3, LRP1, LRRC23, LRRC32, LRRC49, LRRC73, LRRN1, LY6E, LYNX1, LYSMD2, MACF1, MAML3, MAP3K12, MAPK10, MAPRE3, MB21D2, MDH1B, MED12L, MEIS1, METRNL, MGLL, MLLT3, MMP11, MORF4L1, MOXD1, MPHOSPH6, MSX2, MTCL1, MTERF2, MYO10, MYO1D, MYZAP, N4BP3, NANOS3, NDRG2, NDST1, NECTIN1, NEFH, NELL2, NEO1, NEURL1, NEURL1B, NFE2, NFIB, NIM1K, NIPAL1, NKD2, NKX2-4, NLRP1, NOL4L, NOS1AP, NPAS2, NPAS3, NPR2, NR4A3, NR6A1, NRG3, NTNG2, NUAK2, NUDT10, NUP62CL, ODAD2, OLIG1, OSMR, OVOL2, P3H2, P3H3, PADI2, PALM2AKAP2, PAM, PARD3, PARD3B, PARM1, PCSK5, PDE4A, PDLIM1, PDLIM2, PEPD, PFKFB2, PGBD5, PHF21B, PHLDA3, PID1, PIP5K1B, PKP2, PLCE1, PLEKHG3, PLEKHG5, PLXNA2, PLXNC1, PLXND1, PODXL, POLR1C, POLR2M, POU3F3, PPM1N, PPP1R14C, PPP1R2, PPT2, PRDM8, PRICKLE4, PRKCQ, PRKD1, PRR5L, PRR7, PRRT1, PRSS23, PRTFDC1, PRXL2B, PTCH1, PTGER2, PTGFRN, PTH2, PTPN13, PTPN3, PTPRN, PTPRU, PXYLP1, PYGO1, RAB11FIP4, RAB37, RAET1G, RAP1GAP, RARB, RARG, RASGRF2, RASL10A, RAVER2, RCAN2, RDH13, RETREG1, RGMA, RGS7BP, RGS9BP, RIMKLA, RIMS2, RIN3, RNF152, RNF182, ROBO3, ROR1, RTN2, RTN4RL2, SAMD11, SAMD14, SAMD4A, SAXO3, SCARF2, SCML1, SCN3B, SCN4B, SCRT2, SCUBE1, SEC14L2, SEMA4C, SEMA4F, SEPTIN8, SERINC2, SH3RF3, SHISAL2B, SLC12A9, SLC22A23, SLC39A3, SLC4A3, SLC9A5, SMARCA1, SMARCD3, SNX25, SNX32, SORL1, SOX13, SOX21, SOX3, SPAG8, SPATA13, SPATA18, SPINK9, SPINT1, SPMAP2L, SPOCD1, SPRY4, SPSB4, SPTB, SPTBN4, SRCIN1, SRPX, SSPN, ST6GALNAC2, ST8SIA6, STAG3, STAMBPL1, STARD10, STAT6, STK32A, STMN2, SUMF1, SVEP1, SVIL, SYN2, SYNE2, SYT3, TANGO2, TARBP2, TBC1D30, TBX21, TCF15, TDRKH, TESC, TGFB2, TMC5, TMEM171, TMEM220, TMEM253, TMEM263, TMEM47, TMEM74, TMEM8B, TMEM92, TMOD2, TNC, TNFRSF19, TNFSF11, TNNT1, TPBGL, TPM1, TPPP2, TRAF5, TRIM62, TRIO, TRMT9B, TRNP1, TRPC1, TRPC3, TRPM3, TSLP, TSPAN7, TTLL9, TTYH2, TUBA4A, TUBA4B, TXNRD3, UBASH3B, ULBP2, USP49, VIPR1, VSIG10L, VSTM4, WDR24, WHRN, WNK2, WNT11, WNT5A, WTIP, XKR5, YOD1, ZNF219, ZNF358, ZNF395, ZNF518B, ZNF827, ZSWIM5

Column: 41467_2022_33558_MOESM6_ESM.xlsx-Macrophage-M_tb_infection-Repress_to_Active
Caption: cells during differentiation and infection (Fig. 1f and Supplementary Fig. 1g and Supplementary Data **3**)  Supplementary Dataset 3
Genes (270): ABR, ACAT2, ACSL1, ACSM1, ACSM3, ACTR1B, AHCYL1, AIF1, AKAP13, ALDH7A1, ALPK2, AMPD3, ANAPC13, ANKRD11, AP3S2, AP4B1, APOL3, ARF1, ARHGEF2, ARID1B, ART3, AXL, B4GALT6, BCL11A, BCL2L13, BEX5, BRPF3, C2CD2, C6orf132, CAND2, CAPG, CCDC57, CCL20, CCR7, CD14, CD53, CD6, CD82, CEACAM21, CFLAR, CHCHD7, CHRDL1, CHSY1, CLDN1, CLDN16, CLK2, CMPK2, CNTN1, CPNE4, CRTC2, CTNS, CTSH, CTTNBP2, CUX1, CXCR3, CYB5R3, DHRS4, DIRAS1, DMTN, DNAJC2, DNMT3A, DOCK10, DST, DUSP12, DUSP5, DUSP9, EIF2B2, ERLIN1, ESAM, ETS2, FAM184A, FBXO2, FBXO5, FBXO7, FCGR2A, FGD2, FGD4, FMNL1, FMO4, FOXK1, FOXK2, FTSJ3, FYB1, GBP1, GBP5, GDA, GJC2, GSN, GUK1, HDAC9, HELZ2, IFI35, IFIT1, IL1B, IL23A, IMPG1, KASH5, KAT5, KCNJ8, KEAP1, KIF22, KLHDC2, LCE3A, LDLRAP1, LHX8, LIPE, LMCD1, LRAT, MAP3K4, MARCHF8, MELTF, MIDEAS, MOV10, MRPL52, MRTFA, MTARC2, MTMR7, MX1, MX2, MYO1D, NABP1, NCF1, NCF2, NCOR2, NDST2, NDUFB9, NDUFV2, NEURL3, NFAM1, NIN, NR2F2, NRBP1, NRP2, NT5C3A, NTRK1, OSBP2, PAOX, PCDHGA5, PDCD1LG2, PDE4B, PDZD7, PEX11G, PEX5L, PHLDB1, PIK3AP1, PIM2, PITX2, PKIB, PKIG, PLBD1, PLD4, POU2F1, PPCDC, PPM1K, PPP2CB, PRDX3, PRDX6, PRKAB1, PROCR, PRR5L, PTCH1, PTGES2, PTGIR, PTK2B, PUM1, RARS1, RASA4, RASSF2, RBPJ, RGS12, RIN2, RMI2, RNF212, ROPN1B, RPH3AL, RPL35A, RRAS2, RXFP1, SAXO5, SCARF1, SCUBE2, SEMA4D, SENP6, SETD4, SETD7, SF3B3, SGCZ, SH2D2A, SHANK1, SLA, SLC25A2, SLC44A1, SLC66A2, SMAD3, SMAD7, SMAP2, SMCO4, SMIM35, SORBS3, SPMIP6, SRBD1, SSH1, STAC3, STAT6, SUB1, SUPT4H1, SYNGR3, SYT4, SYTL3, TAB2, TBX3, TFEB, TLR1, TM9SF1, TMED7, TMEM218, TNFAIP3, TNFRSF10C, TNFSF10, TNS3, TOP1MT, TP53BP2, TPM4, TRAF2, TRAPPC8, TRPA1, TSNARE1, TTC39A, TXLNB, U2AF1, UBA7, UBAC2, UBE2Z, UNC80, VARS1, VIPR1, VPS37B, ZBBX, ZC3H11A, ZC3H4, ZC3H7A, ZFP62, ZNF101, ZNF124, ZNF136, ZNF141, ZNF223, ZNF233, ZNF266, ZNF418, ZNF430, ZNF461, ZNF563, ZNF573, ZNF578, ZNF585B, ZNF587, ZNF605, ZNF608, ZNF691, ZNF701, ZNF75A, ZNF763, ZNF814, ZNF83, ZNF84, ZNF875, ZNFX1, ZNRF1, ZSCAN32

Column: 41467_2022_33558_MOESM6_ESM.xlsx-Macrophage-M_tb_infection-Unnamed_17
Caption: cells during differentiation and infection (Fig. 1f and Supplementary Fig. 1g and Supplementary Data **3**)  Supplementary Dataset 3
Genes (270): ABR, ACAT2, ACSL1, ACSM1, ACSM3, ACTR1B, AHCYL1, AIF1, AKAP13, ALDH7A1, ALPK2, AMPD3, ANAPC13, ANKRD11, AP3S2, AP4B1, APOL3, ARF1, ARHGEF2, ARID1B, ART3, AXL, B4GALT6, BCL11A, BCL2L13, BEX5, BRPF3, C2CD2, C6orf132, CAND2, CAPG, CCDC57, CCL20, CCR7, CD14, CD53, CD6, CD82, CEACAM21, CFLAR, CHCHD7, CHRDL1, CHSY1, CLDN1, CLDN16, CLK2, CMPK2, CNTN1, CPNE4, CRTC2, CTNS, CTSH, CTTNBP2, CUX1, CXCR3, CYB5R3, DHRS4, DIRAS1, DMTN, DNAJC2, DNMT3A, DOCK10, DST, DUSP12, DUSP5, DUSP9, EIF2B2, ERLIN1, ESAM, ETS2, FAM184A, FBXO2, FBXO5, FBXO7, FCGR2A, FGD2, FGD4, FMNL1, FMO4, FOXK1, FOXK2, FTSJ3, FYB1, GBP1, GBP5, GDA, GJC2, GSN, GUK1, HDAC9, HELZ2, IFI35, IFIT1, IL1B, IL23A, IMPG1, KASH5, KAT5, KCNJ8, KEAP1, KIF22, KLHDC2, LCE3A, LDLRAP1, LHX8, LIPE, LMCD1, LRAT, MAP3K4, MELTF, MIDEAS, MOV10, MRPL52, MRTFA, MTARC2, MTMR7, MX1, MX2, MYO1D, NABP1, NCF1, NCF2, NCOR2, NDST2, NDUFB9, NDUFV2, NEURL3, NFAM1, NIN, NR2F2, NRBP1, NRP2, NT5C3A, NTRK1, OSBP2, PAOX, PCDHGA5, PDCD1LG2, PDE4B, PDZD7, PEX11G, PEX5L, PHLDB1, PIK3AP1, PIM2, PITX2, PKIB, PKIG, PLBD1, PLD4, POU2F1, PPCDC, PPM1K, PPP2CB, PRDX3, PRDX6, PRKAB1, PROCR, PRR5L, PTCH1, PTGES2, PTGIR, PTK2B, PUM1, RARS1, RASA4, RASSF2, RBPJ, RGS12, RIN2, RMI2, RNF212, ROPN1B, RPH3AL, RPL35A, RRAS2, RXFP1, SAXO5, SCARF1, SCUBE2, SEMA4D, SENP6, SETD4, SETD7, SF3B3, SGCZ, SH2D2A, SHANK1, SLA, SLC25A2, SLC30A4-AS1, SLC44A1, SLC66A2, SMAD3, SMAD7, SMAP2, SMCO4, SMIM35, SORBS3, SPMIP6, SRBD1, SSH1, STAC3, STAT6, SUB1, SUPT4H1, SYNGR3, SYT4, SYTL3, TAB2, TBX3, TFEB, TLR1, TM9SF1, TMED7, TMEM218, TNFAIP3, TNFRSF10C, TNFSF10, TNS3, TOP1MT, TP53BP2, TPM4, TRAF2, TRAPPC8, TRPA1, TSNARE1, TTC39A, TXLNB, U2AF1, UBA7, UBAC2, UBE2Z, UNC80, VARS1, VIPR1, VPS37B, ZBBX, ZC3H11A, ZC3H4, ZC3H7A, ZFP62, ZNF101, ZNF124, ZNF136, ZNF141, ZNF223, ZNF233, ZNF266, ZNF418, ZNF430, ZNF461, ZNF563, ZNF573, ZNF578, ZNF585B, ZNF587, ZNF605, ZNF608, ZNF691, ZNF701, ZNF75A, ZNF763, ZNF814, ZNF83, ZNF84, ZNF875, ZNFX1, ZNRF1, ZSCAN32

Column: 41467_2022_33558_MOESM6_ESM.xlsx-Macrophage-M_tb_infection-Repress_to_Bivalent
Caption: cells during differentiation and infection (Fig. 1f and Supplementary Fig. 1g and Supplementary Data **3**)  Supplementary Dataset 3
Genes (48): ALK, AMER3, ATOH1, BMPR1B, BNC2, C14orf39, C1orf94, CALCR, CCKBR, CR2, CREB3L1, CSMD2, CTNND2, DAAM2, DAB2IP, DLL3, FAM149A, FBLN1, FBLN7, GNAL, GNG2, HID1, KCNK3, KCNQ2, KDR, MCF2L2, MGAT4D, MIXL1, NHLH2, NR4A3, PLD5, PTF1A, RIPPLY2, RORA, RPS6KA2, SAMD4A, SBSPON, SLC15A1, SLC17A7, SLC25A48, SMO, ST8SIA2, TACC1, TAMALIN, TMEM179, TMEM63C, TTLL6, TUB

Column: 41467_2022_33558_MOESM6_ESM.xlsx-Macrophage-M_tb_infection-Unnamed_21
Caption: cells during differentiation and infection (Fig. 1f and Supplementary Fig. 1g and Supplementary Data **3**)  Supplementary Dataset 3
Genes (47): ALK, AMER3, ATOH1, BMPR1B, BNC2, C14orf39, C1orf94, CALCR, CCKBR, CR2, CREB3L1, CSMD2, CTNND2, DAAM2, DAB2IP, DLL3, FAM149A, FBLN1, FBLN7, GNAL, GNG2, HID1, KCNK3, KCNQ2, KDR, MCF2L2, MIXL1, NHLH2, NR4A3, PLD5, PTF1A, RIPPLY2, RORA, RPS6KA2, SAMD4A, SBSPON, SLC15A1, SLC17A7, SLC25A48, SMO, ST8SIA2, TACC1, TAMALIN, TMEM179, TMEM63C, TTLL6, TUB

Column: 41467_2022_33558_MOESM8_ESM.xlsx-eQTL_info_with_loop-Unnamed_1; 41467_2022_33558_MOESM8_ESM.xlsx-eQTL_info_with_loop-Unnamed_15
Caption: of GWAS, eQTL, and Hi-C (Fig. 7a and Supplementary Fig. 9a and Supplementary Data **5**)  Supplementary Dataset 5
Genes (14): ANKFN1, ASAP1, DYRK3, FAM107B, HTR2B, IL18R1, LRRK2, LYN, NSL1, PLOD1, PSMD1, SKAP2, SLC35D1, SYN2

Column: 41467_2022_33558_MOESM5_ESM.xlsx-TF-genename
Caption: d and Supplementary Fig. 1a–c, and identified the differentially expressed genes (Supplementary Data 1, **2**)  Supplementary Dataset 2
Genes (205): ABTB3, ARID5A, ARID5B, ARNT2, ARX, ASCL2, ATF3, ATF4, ATF5, BARX1, BATF3, BBX, BCL11A, BCL6, BHLHE22, BHLHE40, BHLHE41, BMAL2, BTG2, CEBPA, CEBPB, CEBPD, CEBPG, CREB5, CREBRF, CREM, CSRNP1, CTBP2, CTNNBL1, CUX2, DBP, DLX1, DLX2, DLX3, DLX4, DMRT2, DPF3, E2F1, E2F2, E2F8, EBF1, EBF3, EBF4, EGR3, EPAS1, ETS1, ETS2, ETV3, ETV4, ETV7, FOS, FOSB, FOSL2, FOXA1, FOXC1, FOXD4L1, FOXE1, FOXF1, FOXM1, GATA6, GFI1, GLI3, GLIS3, HBP1, HES4, HES6, HESX1, HEY1, HEY2, HHEX, HIC1, HIC2, HIF1A, HIVEP1, HIVEP2, HLX, HMX3, HNF4G, HOXA13, HOXA9, IFI16, INSM1, IRF1, IRF2, IRF4, IRF5, IRF6, IRF7, IRF8, IRX3, ISL2, JUN, JUNB, KLF10, KLF12, KLF15, KLF3, KLF4, KLF6, KLF8, LHX1, LHX2, LZTFL1, MAFB, MAFF, MAX, MAZ, MESP1, MSC, MSX1, MTF1, MXD1, MXD3, MXI1, MYB, MYEF2, NACC2, NEUROG3, NFATC3, NFE2, NFE2L2, NFE2L3, NFIL3, NFKB1, NFKB2, NFKBIZ, NKX3-1, NPAS1, NR1D1, NR2F6, NR4A1, NR4A2, NR4A3, NRG1, OLIG1, OLIG2, ONECUT2, PAX5, PLAGL1, PLSCR1, POU2F2, POU4F2, PPARG, PRDM1, PRDM12, PROX1, REL, RELA, RELB, RORB, RUNX3, SHOX2, SIX1, SKIL, SMAD1, SMAD6, SNAI1, SOX12, SOX18, SP110, SP9, SREBF1, STAT1, STAT2, STAT3, STAT4, STAT5A, TBX1, TBX15, TBX19, TBX2, TBX21, TBX3, TCF3, TCF4, TCF7L2, TEAD1, TEAD2, TFAP2C, TFAP2E, TFAP4, TFEB, TFEC, THAP11, THRA, TLE4, TP63, TP73, TRPS1, TSHZ1, TULP4, TXK, USF1, VAX2, VDR, VENTX, ZBED1, ZBTB42, ZNF117, ZNF239, ZNF267, ZNF367, ZNF395, ZNF589, ZNF84

Column: 41467_2022_33558_MOESM5_ESM.xlsx-TF-id
Caption: d and Supplementary Fig. 1a–c, and identified the differentially expressed genes (Supplementary Data 1, **2**)  Supplementary Dataset 2
Genes (203): ABTB3, ARID5A, ARID5B, ARNT2, ARX, ASCL2, ATF3, ATF4, ATF5, BARX1, BATF3, BBX, BCL11A, BCL6, BHLHE22, BHLHE40, BHLHE41, BMAL2, BTG2, CEBPA, CEBPB, CEBPD, CEBPG, CREB5, CREBRF, CREM, CSRNP1, CTBP2, CTNNBL1, CUX2, DBP, DLX1, DLX2, DLX3, DLX4, DMRT2, DPF3, E2F1, E2F2, E2F8, EBF1, EBF3, EBF4, EGR3, EPAS1, ETS1, ETS2, ETV3, ETV4, ETV7, FOS, FOSB, FOSL2, FOXA1, FOXC1, FOXD4L1, FOXE1, FOXF1, FOXM1, GATA6, GFI1, GLI3, GLIS3, HBP1, HES4, HES6, HESX1, HEY1, HEY2, HHEX, HIC1, HIC2, HIF1A, HIVEP1, HIVEP2, HLX, HMX3, HNF4G, HOXA13, HOXA9, IFI16, INSM1, IRF1, IRF2, IRF4, IRF5, IRF6, IRF7, IRF8, IRX3, ISL2, JUN, JUNB, KLF10, KLF12, KLF15, KLF3, KLF4, KLF6, KLF8, LHX2, LZTFL1, MAFB, MAFF, MAX, MAZ, MESP1, MSC, MSX1, MTF1, MXD1, MXD3, MXI1, MYB, MYEF2, NACC2, NEUROG3, NFATC3, NFE2, NFE2L2, NFE2L3, NFIL3, NFKB1, NFKB2, NFKBIZ, NKX3-1, NPAS1, NR1D1, NR2F6, NR4A1, NR4A2, NR4A3, NRG1, OLIG1, OLIG2, ONECUT2, PAX5, PLAGL1, PLSCR1, POU2F2, POU4F2, PPARG, PRDM1, PRDM12, PROX1, REL, RELA, RELB, RORB, RUNX3, SHOX2, SIX1, SKIL, SMAD1, SMAD6, SNAI1, SOX12, SOX18, SP110, SP9, SREBF1, STAT1, STAT2, STAT3, STAT4, STAT5A, TBX1, TBX15, TBX19, TBX2, TBX21, TBX3, TCF3, TCF4, TCF7L2, TEAD1, TEAD2, TFAP2C, TFAP2E, TFAP4, TFEB, TFEC, THAP11, THRA, TLE4, TP63, TP73, TRPS1, TSHZ1, TULP4, TXK, USF1, VAX2, VDR, VENTX, ZBED1, ZBTB42, ZNF239, ZNF267, ZNF367, ZNF395, ZNF589, ZNF84
